Source: Rummagene, which extracts columns of genes from supplementary tables. Genes are given as human symbols even where the study used another organism, and not in the table's order.

Genes (28): ACO2, ANAPC5, ASL, AXL, COLGALT1, CPEB4, CTCF, DUOX2, ENPP4, FIS1, FNTA, GALE, GATA6, GLRX5, GSTM4, HERPUD1, IFI6, MCU, MRPL1, NUDT16, PLEKHJ1, POF1B, SCYL2, SLC52A2, STAT1, TGFBR2, TSNAX, UBXN1
Column: izab059_suppl_supplementary_table_6.docx-2-Genes
Caption: the overlapping genes with KEGG and gene-ontology (GO) was used. Supplementary Tables 5 and **6**  Click here for additional data file

Genes (24): ACO2, ASL, CCZ1, CPEB4, CYP2B6, ENPP4, ERI3, FNTA, GLRX5, MCU, MED31, MMP24OS, NUDC, NUDCD2, RMDN2, RNASET2, SCYL2, TLCD4, TRPT1, TSNAX, TUFM, TUSC2, USP2, VCF2
Column: izab059_suppl_supplementary_table_2.docx-0-Overlapping_between_healed_mucosa_defined_by_ECSS_and_RHI_score
Caption: score; 79 genes were overlapping between healed mucosa defined by ECSS and NHI index. (**Supplementary Table 2**)  Click here for additional data file

Genes (76): ACAT1, ACO2, AIMP2, AKAP1, ALG3, ANGEL2, ANKLE2, AP1AR, APOC1, ASL, ATPAF1, BIN1, BTN3A1, C1orf35, CCDC124, CCT8, CCZ1, CPEB4, CPTP, CRYL1, CSE1L, CYP2B6, CZIB, DHX8, DPM2, ENPP4, ERI3, FLOT1, FNTA, FZD5, GINS2, GLRX5, GTF3A, HOXB9, MCU, MED31, MMP24OS, MTRES1, NR3C2, NTAN1, NUDC, OXSR1, PCK1, PEPD, PKP3, POGLUT1, POLR3GL, PPID, PPP1R35, PQBP1, R3HCC1, RAB32, RCN2, RMDN2, RNASET2, RNF4, SCYL2, SDHAF3, SLC35B1, SMIM24, TLCD4, TMEM171, TNIP2, TRNP1, TRPT1, TSNAX, TUFM, TUSC2, TXNL4A, UBFD1, UMAD1, USP2, VCF2, VSIG10, VSIG2, WEE1
Column: izab059_suppl_supplementary_table_2.docx-1-RBM19
Caption: score; 79 genes were overlapping between healed mucosa defined by ECSS and NHI index. (**Supplementary Table 2**)  Click here for additional data file

Genes (58): AKAP1, AKIRIN2, ANGEL2, ANKLE2, ATPAF1, B4GALT5, BIN3, CCDC124, CCT8, CCZ1, COMMD4, CPEB4, CRYZL1, CSE1L, DAAM1, DENND2A, DHX8, EDEM1, ENPP4, FBLN1, FZD5, GCNT3, GLRX5, GTF3A, HECA, LACTB2, LCN2, LSM14A, MMP24OS, MPP7, NHSL3, PCLAF, PDZK1IP1, PKP3, PPP2R3C, PRDM1, RAB32, RCC1L, RCN2, RNASE6, RNASET2, RNF4, SCYL2, SDHAF3, STAT6, TGFBR2, TMEM208, TRPT1, TTC38, TUFM, TXNL4A, UBFD1, UMAD1, USP2, VSIG10, VSIG2, YIPF6, ZMAT2
Column: izab059_suppl_supplementary_table_3.docx-0-Sample; izab059_suppl_supplementary_table_4.xlsx-Supplementary_File_XXXX-Supplementary_table_4
Caption: NHI, Mayo and ECCS, there were 32, 83, 127, and 60 differentially genes respectively (**Supplementary Table 3**)  Click here for additional data file

Genes (127): AAMDC, ABCG2, AIP, ALDH3A2, AP1AR, APOC1, ARCN1, ARL8B, ASL, BIN1, C1orf115, CAT, CDS1, CFTR, CNOT1, COMT, CPTP, CREG1, CRYL1, CS, CUTA, CXCL1, CZIB, DCAF11, DCTN3, DDT, DENR, DHRS11, DHX9, DNAJC2, DPP7, DUOX2, DUOXA2, EHHADH, ELAVL1, EMC2, ENDOD1, ETFDH, FAM120AOS, FRA10AC1, FUCA2, GINM1, GINS2, GON7, GRPEL1, GSN, GTF2B, GUCA2A, HADHB, HBB, HSD11B2, HSD17B2, IDH3G, IFI35, IL6R, JUN, JUP, KLHL24, KRTCAP3, LCN2, MEP1A, METAP1, MGAT1, MISP, MKRN1, MPST, MT1F, MT1G, MT1H, MT1X, MT2A, MTIF3, MTRES1, NAA60, NAAA, NDUFS2, NFKBIZ, NIPSNAP3A, NOP53, OSBPL1A, PABPN1, PCGF5, PCK1, PDCD6, PDE8A, PDZK1IP1, PEPD, PICALM, PIM2, PLIN3, POLR2B, PPP1R2, PRKACB, QTRT1, RAB10, RAB11B, RBM19, RCOR1, RGS10, RIMOC1, RIOK3, RNASET2, SAFB2, SDHAF3, SERINC3, SFT2D1, SLC38A1, SMIM24, SMIM26, SMIM31, SNX2, STX10, SURF1, THYN1, TLK1, TMEM170A, TMEM209, TMEM87B, TMT1B, TOR1AIP1, TPSB2, UBAC1, UBL3, UBP1, VPS28, VPS4A, WASL
Column: izab059_suppl_supplementary_table_3.docx-1-Sample
Caption: NHI, Mayo and ECCS, there were 32, 83, 127, and 60 differentially genes respectively (**Supplementary Table 3**)  Click here for additional data file

Genes (30): ANP32A, ARRDC1, AXL, BZW2, CCZ1, COLGALT1, CPEB4, CYP2B6, DYNC1LI2, ECHDC1, ENPP4, FERMT1, FNTA, GSTM4, HEPACAM2, LUZP1, MED31, MRPL1, MRPS9, PDZK1IP1, PLEKHJ1, POF1B, RNASET2, RNPS1, SBDS, SLC52A2, STAT1, TGFBR2, TRPT1, USP2
Column: izab059_suppl_supplementary_table_3.docx-2-Sample
Caption: NHI, Mayo and ECCS, there were 32, 83, 127, and 60 differentially genes respectively (**Supplementary Table 3**)  Click here for additional data file

Genes (82): AKAP1, ANGEL2, ASL, BTN2A1, CAPN7, CARNMT1, CCDC124, CCZ1, CPEB4, CPTP, CRACR2B, CRYL1, DCAF6, DHRS11, DNMBP, DUOX2, EDN3, EHHADH, ELAVL1, ENPP4, EPS8L3, ESCO1, FERMT1, FIS1, FMC1-LUC7L2, FNTA, FRA10AC1, FUCA2, FZD5, GLRX5, GTF3A, HOXB9, HSPA14, KNOP1, LCN2, MAFG, MCU, MED31, MGAT4B, MMP24OS, MRPL1, MRPS9, MT1H, MYO1B, OXSR1, PCK1, PDE8A, PDZK1IP1, PET117, PIM2, PKP3, PLA2G2A, PSMD7, PSMF1, QTRT1, RCN2, RCOR1, RMDN2, RNASET2, RNF11, RNF4, RSBN1L, S100P, SCYL2, SDHAF3, SFXN4, SLAIN2, SLC35B1, SRSF2, SULT1A1, SURF2, TCEANC2, TMEM97, TRPT1, TTC19, TUFM, USP2, VAMP3, VSIG10, VSIG2, YOD1, ZFYVE21
Column: izab059_suppl_supplementary_table_3.docx-3-Sample
Caption: NHI, Mayo and ECCS, there were 32, 83, 127, and 60 differentially genes respectively (**Supplementary Table 3**)  Click here for additional data file

Genes (125): ACAT1, ACO2, AHR, AIMP2, AKAP1, AKIRIN2, ALG3, ANGEL2, ANKLE2, AP1AR, APOC1, ASL, ATPAF1, B4GALT5, BIN1, BIN3, BTN3A1, C1orf35, CCDC124, CCT8, CCZ1, COMMD4, CPEB4, CPTP, CRYL1, CRYZL1, CSE1L, CYP2B6, CZIB, DAAM1, DENND2A, DHX8, DPM2, DUOX2, EDEM1, EEF1E1, ENPP4, ERI3, FBLN1, FEM1C, FLOT1, FNTA, FZD5, GCNT3, GEMIN6, GINS2, GLRX5, GTF3A, HECA, HOXB9, INSIG1, LACTB2, LCN2, LSM14A, LY96, MCU, MED31, MMP24OS, MPP7, MTRES1, NHSL3, NR3C2, NSD3, NTAN1, NUDC, NUDCD2, OXSR1, PCCB, PCK1, PCLAF, PDZK1IP1, PEPD, PKP3, PLRG1, POGLUT1, POLR3GL, PPID, PPP1R35, PPP2R3C, PQBP1, PRDM1, PSMD3, PTPRCAP, QTRT2, R3HCC1, RAB32, RBM19, RCC1L, RCN2, RMDN2, RNASE6, RNASET2, RNF4, SCYL2, SDHAF3, SHKBP1, SIRT6, SLC35B1, SMIM24, SNAPIN, STAT6, SVBP, TBCC, TGFBR2, TLCD4, TMEM171, TMEM208, TNIP2, TRNP1, TRPT1, TSNAX, TTC38, TUFM, TUSC2, TXNL4A, UBFD1, UMAD1, USP2, VCF2, VSIG10, VSIG2, WEE1, YIPF6, ZMAT2, ZNF581
Column: izab059_suppl_supplementary_table_1.docx-0-Gene
Caption: RHI, NHI and identified upregulated and downregulated genes in each of the outcome variables (**Supplementary Table 1**)  Click here for additional data file

Genes (284): AAMDC, ABCG2, ACP5, ACY1, AIP, AK6, AKAP1, AKR1B10, ALDH3A2, ALDH6A1, ALG2, ANAPC5, AP1AR, APOC1, ARCN1, ARL8B, ASL, AVPI1, AXL, B3GNT3, BIN1, C1orf115, CAMLG, CAPN7, CAT, CBX1, CCDC124, CCL2, CCL5, CCZ1, CD14, CDK1, CDS1, CEBPG, CENPV, CFTR, CHORDC1, CHP2, CLCN3, CNDP2, CNOT1, COMT, CPTP, CREG1, CRK, CRYL1, CS, CSNK2A1, CTSA, CUL3, CUTA, CXCL1, CYP2B6, CZIB, DCAF11, DCTN3, DCTN6, DDRGK1, DDT, DENR, DERA, DHRS11, DHX8, DHX9, DNAJC1, DNAJC2, DPP7, DUOX2, DUOXA2, DUSP23, ECHDC1, EDIL3, EFNA1, EGLN2, EHHADH, ELAVL1, EMC10, EMC2, ENDOD1, EPB41L4B, EPS8L3, ERI3, ETFDH, FAM120AOS, FAM3B, FIS1, FNTA, FRA10AC1, FRMD1, FUCA2, GCHFR, GDPD3, GEMIN6, GET3, GGCT, GINM1, GINS2, GLIPR2, GMPPB, GOLGA5, GON7, GOT1, GRAMD2B, GRPEL1, GSN, GSTM4, GTF2B, GUCA2A, H1-2, HADHB, HBB, HEXB, HOXB9, HRCT1, HSD11B2, HSD17B2, IDH3G, IFI35, IL6R, ISOC1, JUN, JUP, KDM1A, KLHDC3, KLHL24, KRTCAP3, LACTB, LCN2, LEO1, LEPROTL1, LGALS2, LTB, MB, MBOAT1, MCU, MEP1A, METAP1, MGAT1, MICU1, MISP, MKRN1, MPST, MRPL39, MRPL50, MRPS34, MSMO1, MSRB2, MT1F, MT1G, MT1H, MT1M, MT1X, MT2A, MTHFS, MTIF3, MTRES1, NAA60, NAAA, NCEH1, NDUFS2, NFKBIZ, NIPSNAP3A, NOB1, NOP53, NOSIP, NRDE2, NSUN2, NUCB1, NUDC, NUDT19, OAF, OSBPL1A, PABPN1, PCGF5, PCK1, PDCD6, PDE8A, PDZK1IP1, PEPD, PICALM, PIM2, PLAAT4, PLD3, PLIN3, POLR2B, POLR2G, POLR3GL, PPID, PPP1R2, PPP2CB, PQBP1, PRKACB, PSMD8, PSMG2, PTPA, PTPRR, QTRT1, RAB10, RAB11B, RAB4B, RBBP8, RBM19, RBM7, RBMX2, RCOR1, REP15, RGS10, RHOF, RIMOC1, RIOK3, RMDN2, RMND5A, RNASET2, RPA2, SAFB2, SAMD13, SCGB2A1, SCIN, SCO2, SDF4, SDHAF3, SEC13, SEC23B, SEMA5A, SERINC3, SFT2D1, SLC16A9, SLC20A1, SLC38A1, SMIM24, SMIM26, SMIM31, SNX2, SPTSSA, SQLE, SSRP1, ST20-MTHFS, STX10, SURF1, TBC1D15, TBCC, TCEA3, TCEAL8, TEX264, TFAM, THYN1, TLK1, TM2D3, TMC4, TMEM170A, TMEM209, TMEM220, TMEM87B, TMT1B, TOMM7, TOR1AIP1, TPSB2, TRIM25, TRMT10C, TRNP1, TRPT1, TSNAX, TST, TUFM, TULP4, TXNL4A, UBAC1, UBE2D1, UBE2I, UBL3, UBP1, UBXN1, UGT2A3, USF2, USP2, VPS28, VPS4A, VSIG10, WASHC3, WASL, WDR76, WDR82, ZHX1, ZNF703
Column: izab059_suppl_supplementary_table_1.docx-1-Gene
Caption: RHI, NHI and identified upregulated and downregulated genes in each of the outcome variables (**Supplementary Table 1**)  Click here for additional data file

Genes (79): ACO2, AK2, ANAPC5, ANP32A, ARRDC1, ASL, AXL, BZW2, C1orf210, CASP5, CCDC28A, CCZ1, CDK11B, COLGALT1, CPEB4, CTCF, CYP2B6, DCTN3, DCTN6, DUOX2, DYNC1LI2, ECHDC1, ENPP4, ERI3, FERMT1, FIS1, FNTA, GALE, GATA6, GLRX5, GSTM4, HEPACAM2, HERPUD1, HNF4G, IFI6, KRCC1, LUZP1, LXN, MCU, MED31, MGAT1, MMP24OS, MRPL1, MRPL54, MRPS9, NCEH1, NDUFB5, NMI, NUDC, NUDCD2, NUDT16, NUDT19, P4HTM, PDZK1IP1, PLEKHJ1, POF1B, PTPN18, RHOF, RMDN2, RNASET2, RNF114, RNPEP, RNPS1, SBDS, SCYL2, SLC25A1, SLC52A2, STAT1, TGFBR2, TLCD4, TRPT1, TSNAX, TUFM, TUSC2, UBP1, UBXN1, USP2, VCF2, WWP1
Column: izab059_suppl_supplementary_table_1.docx-2-Gene
Caption: RHI, NHI and identified upregulated and downregulated genes in each of the outcome variables (**Supplementary Table 1**)  Click here for additional data file

Genes (191): ACAT1, ACO2, ACTR1B, AIMP2, AKAP1, ALG3, ANAPC5, ANGEL2, ANKLE2, AP1AR, APOC1, ASL, ATPAF1, AXL, BIN1, BTN2A1, BTN3A1, C1orf174, C1orf35, C8orf82, CAPN7, CARNMT1, CBX1, CCDC124, CCT8, CCZ1, CDCA7, CDK1, CDK11B, CEP70, CNNM4, COLGALT1, CPEB4, CPTP, CRACR2B, CRYL1, CSE1L, CTSA, CYP2B6, CZIB, DCAF6, DCTN6, DHRS11, DHX8, DNMBP, DPM2, DUOX2, DUSP3, ECHDC1, ECSIT, EDN3, EHHADH, ELAVL1, EMC2, ENPP4, EPS8L3, ERI3, ESCO1, FERMT1, FIS1, FLOT1, FMC1-LUC7L2, FNTA, FRA10AC1, FUCA2, FZD5, GCHFR, GINS2, GLRX5, GMFB, GOLGA5, GOT1, GSTM4, GTF2B, GTF3A, HOXB9, HSPA14, ISOC1, ITGB1BP1, KIAA1191, KLHDC2, KNOP1, LCN2, MAFG, MCU, MED31, MGAT1, MGAT4B, MMP24OS, MRPL1, MRPL54, MRPS9, MSMO1, MT1H, MTRES1, MYO1B, NCEH1, NELFCD, NIPSNAP3A, NOB1, NR3C2, NRARP, NTAN1, NUDC, OXSR1, P4HTM, PCK1, PDE8A, PDZK1IP1, PEPD, PET117, PIM2, PKIG, PKP3, PLA2G2A, POGLUT1, POLR1C, POLR2G, POLR3GL, PPID, PPP1R35, PQBP1, PSMD7, PSMF1, QTRT1, R3HCC1, RAB32, RAMP2, RBM19, RCN2, RCOR1, RHOF, RIMOC1, RMDN2, RMI1, RNASET2, RNF11, RNF167, RNF4, RSBN1L, S100P, SCML1, SCYL2, SDHAF3, SFXN4, SLAIN2, SLC16A9, SLC27A2, SLC35B1, SLC52A2, SMIM24, SNX14, SRSF2, SSRP1, SULT1A1, SURF2, TCEANC2, THAP1, TLCD4, TMED5, TMEM171, TMEM209, TMEM97, TNIP2, TOMM40, TRIP10, TRNP1, TRPT1, TSNAX, TTC19, TUFM, TUSC2, TWSG1, TXNL4A, UBAC1, UBE2D1, UBFD1, UBP1, UGT2A3, UMAD1, USP2, VAMP3, VCF2, VSIG10, VSIG2, WEE1, YOD1, ZAR1, ZFYVE21, ZNF22, ZNF703
Column: izab059_suppl_supplementary_table_1.docx-3-Gene
Caption: RHI, NHI and identified upregulated and downregulated genes in each of the outcome variables (**Supplementary Table 1**)  Click here for additional data file

Genes (7): ACO2, ASL, CPEB4, CYP2B6, ENPP4, FNTA, MCU
Column: izab059_suppl_supplementary_table_7.docx-0-Genes
Caption: upregulated between ECSS and NHI scores are illustrated in Figure 6 and summarized in **Supplementary Table 7**  Click here for additional data file

Genes (11): ACO2, ASL, CPEB4, CYP2B6, ENPP4, FNTA, GLRX5, MCU, SCYL2, TSNAX, USP2
Column: izab059_suppl_supplementary_table_7.docx-1-Genes
Caption: upregulated between ECSS and NHI scores are illustrated in Figure 6 and summarized in **Supplementary Table 7**  Click here for additional data file

Genes (30): ACAT1, ACO2, ANKLE2, AP1AR, APOC1, ASL, BIN1, BTN3A1, CCT8, CPEB4, CPTP, DHX8, DPM2, ENPP4, FLOT1, FNTA, FZD5, GLRX5, MCU, PCK1, PKP3, POGLUT1, PPID, PQBP1, RAB32, RNF4, SCYL2, SDHAF3, TNIP2, TSNAX
Column: izab059_suppl_supplementary_table_7.docx-3-Genes
Caption: upregulated between ECSS and NHI scores are illustrated in Figure 6 and summarized in **Supplementary Table 7**  Click here for additional data file

Paper: PMC8528147
